Gene lists read by software from the paper's tables and supplementary files (Rummagene). Names were converted to human gene symbols, whatever the organism studied; row order is not kept.

Genes (93): PIGB, C11orf58, CD63, SRPK1, BMAL1, STAM2, CMTM3, RAB1A, KIF22, CD44, CCDC141, FN3KRP, SLC35D1, DDIT3, CDC50A, RAP1A, MB21D2, APLP2, COQ10B, RBM17, SCG2, NRCAM, CD276, PTPRJ, BAZ1B, SNX2, RAB26, LRRFIP1, PKD2, IFT56, RPE, SOCS5, ABHD11, TXNDC15, LZTS1, SLC66A3, RARRES2, PPP2R5D, PCBP3, KDELR2, ZMYM6, PLCXD2, CTSB, FSIP1, PHTF1, GLIS1, TCF15, SPPL2A, HDAC4, CLDN12, RALB, MOB1A, TMEM9B, ITGAV, MED26, RNF145, GNAL, RNASE3, AJAP1, DNMT3A, GPR65, FECH, FKBP9, GRHL3, CYB5R1, PSTK, TMEM33, SMPD3, C7orf25, SLC35F5, DRC5, LMX1A, VKORC1L1, LAP3, KLK5, SLC36A4, ALDOB, SPRY4, ETF1, AKAP12, SIX4, SIL1, PRL, NKD1, TAF1C, YKT6, ZNF488, ILF2, PDGFC, SLC20A1, C1QTNF9, YIPF4, NT5E
Column: CNS-28-873-s001.docx-0-Gene
Caption: OS of GBM patients. And 93 genes were statistically significant (p < 0.05, Table **S1**)  Supplementary Material  Click here for additional data file

Paper: PMC9062568
